Paper: PMC11786211
Source: Rummagene, which extracts columns of genes from supplementary tables. Genes are given as human symbols even where the study used another organism, and not in the table's order.

Column: aim-27-700-s001.xlsx-VariantTable_11-Unnamed_14
Genes (8): ATAD3A, CEP120, COPB2, HERC1, SETD1A, TCF20, TFAP2B, WAC

Column: aim-27-700-s001.xlsx-VariantTable_11-Unnamed_182; aim-27-700-s001.xlsx-VariantTable_11-Unnamed_199
Genes (9): ATAD3A, CEP120, CNPY3, COPB2, HERC1, SETD1A, TCF20, TFAP2B, WAC
